Source: Rummagene, which extracts columns of genes from supplementary tables. Genes are given as human symbols even where the study used another organism, and not in the table's order.

Genes (15): ALDH2, DBH, DRD1, GABBR1, GABRA6, GABRB2, GABRG2, GRIK1, GRIN2B, HTR3A, HTR3B, OPRD1, OPRK1, OPRM1, SLC6A4
Column: v1.xml-Table_2-Gene

Paper: PMC8291052
